Gene lists read by software from the paper's tables and supplementary files (Rummagene). Names were converted to human gene symbols, whatever the organism studied; row order is not kept.

Genes (10): BRCA1, CDKN2A, CT45A1, EGFL7, FANCF, MSX1, OPCML, PCDH17, RASSF1, TBX15
Column: mmr-31-06-13509.nxml-Table_I-Gene_on_the_locus

Genes (38): ARF4, BMF, CCN2, CCNG1, CCR2, CD274, CDK1, DAPK1, DAPK2, DCLK1, DNMT3A, FOXA2, HDGF, IGF1R, KLF6, KPNA2, MAPK10, MSI1, N4BP1, NOTCH1, OLFM4, PAX2, PRKCD, PTEN, PTPN12, RALBP1, RUNX1, RUNX2, RUNX3, SET, SIK1, SMARCD1, STAT3, TRIM2, TSC1, WFDC2, YY1, ZEB1
Column: mmr-31-06-13509.nxml-Table_III-RNA_from_the_locus_target

Paper: PMC11979574
